Gene lists read by software from the paper's tables and supplementary files (Rummagene). Names were converted to human gene symbols, whatever the organism studied; row order is not kept.

Genes (5): EGR1 FOS GAPDH IER3 NR4A1
Column: pone.0176568.s005.docx-0-Gene
Caption: **S5 Table**  Primers used for qPCR analysis in the human cell lines and mice experiments.(DOCX)  Click here for additional data file

Paper: PMC5413018
